Source: Rummagene, which extracts columns of genes from supplementary tables. Genes are given as human symbols even where the study used another organism, and not in the table's order.

Genes (671): ABCC5 ABL1 ABL2 ABRAXAS1 ACACB ACTA2 ACVR1B ADA2 ADAM11 ADAMTS17 ADAT3 AGAP1 AGPAT3 AIMP2 AKT1 AKT2 AKT3 ALK ANGPTL5 ANKFY1 ANKRD30BL APC AR ARAF ARHGAP19 ARHGAP24 ARHGEF1 ARHGEF16 ARID1A ARID1B ARID2 ARRB1 ASAH1 ASIC2 ASXL1 ATG4B ATM ATP10A ATP2A3 ATP7B ATR ATRX AURKA AURKB AURKC AXIN2 B4GALNT2 B4GALNT3 B4GALT7 BAP1 BCL2 BCL2L14 BCL6 BCL7C BCOR BCORL1 BCR BET1L BIRC3 BLM BNIPL BORCS8-MEF2B BRAF BRCA1 BRCA2 BRIP1 BRSK2 BTK BYSL C11orf65 C12orf43 C2CD2 C9orf72 CA5B CACNA1C CACNA2D1 CACNG7 CADM1 CALR CAMTA1 CAPZB CARD11 CASR CATSPERG CAVIN2 CBARP CBL CBLB CBLC CCDC157 CCDC169 CCDC169-SOHLH2 CCDC33 CCDC57 CCND1 CCND3 CCNE1 CD274 CD79A CD79B CD83 CDC14A CDC42EP4 CDC73 CDH1 CDHR2 CDK12 CDK4 CDK6 CDKN2A CEBPA CEP126 CEP164 CEP72 CFAP74 CFAP77 CHD6 CHEK1 CHEK2 CHRDL2 CHRNA7 CHST12 CIC CIDEB CIMAP1A CLCN4 CNTNAP2 CNTNAP5 COL16A1 COL4A1 COQ8A CPOX CREB5 CREBBP CRLF2 CRLF3 CRTC1 CSDE1 CSF1R CSF3R CSNK1G1 CTCF CTNNA1 CTNNA3 CTNNB1 CUX1 CYLD DAXX DCDC2 DDR2 DEGS2 DGKH DICER1 DLG1 DLGAP1 DLGAP2 DMD DNAH1 DNAH6 DNAJB2 DNAJB6 DNAJC22 DNM2 DNMT3A DOCK9 DOT1L DSCAM DTL DTNB DTYMK DUSP10 EED EEFSEC EFCAB5 EGFR EGLN1 ELOVL2 ENPP6 EP300 EPAS1 EPHA3 EPHA5 EPHA8 EPM2AIP1 EPN1 EPS8 ERAP1 ERBB2 ERBB3 ERBB4 ERG ESR1 ETFRF1 ETV6 EVI2A EVL EVPL EXO1 EZH2 FAM186A FAM20A FAM20C FANCA FANCC FANCD2 FANCD2OS FANCE FANCF FARP1 FAS FBXO11 FBXW7 FGD1 FGF6 FGFR1 FGFR2 FGFR3 FGFR4 FGGY FH FIBCD1 FIP1L1 FLCN FLT3 FLT4 FRMD4A FRMD8 FRS2 FUBP1 GABBR2 GABRG3 GALNT12 GAS2 GATA1 GATA2 GATA3 GEN1 GLIS2 GLP1R GNA11 GNAQ GNAS GOPC GPR108 GREM1 GRIN2A GRM8 GRTP1 GSDMD GTF2IRD1 H1-5 H2AC4 H2AC7 H3-3A H3-4 H3C11 H3C2 H3C4 H4C13 H4C2 HAP1 HAS1 HAUS5 HCN3 HELT HGF HHAT HIPK3 HMGXB3 HNF1A HNF1B HOXB13 HPD HPDL HSD11B2 HSP90AA1 HSPA4L ID3 IDH1 IDH2 IDO2 IFI30 IGF1R IGFLR1 IKZF1 IKZF3 IL7R IMMP2L INHBA IRF4 ITGA9 JAK1 JAK2 JAK3 JUP KALRN KAT6A KATNIP KCNAB1 KCNK12 KCNQ1 KCNQ2 KDM5C KDM6A KDM6B KDR KEAP1 KHDC4 KIAA1671 KIT KLC1 KLF5 KLLN KMT2A KMT2B KMT2C KMT2D KNCN KRAS KRT75 LAMB2 LARS2 LGALS9 LGALS9B LGALS9C LILRB5 LIMD2 LOXL1 LRFN2 LRP1B LRP6 LRRC47 LRRFIP1 LRRFIP2 LTB4R LTB4R2 LTBP4 LTO1 MAP2K1 MAP2K2 MAP2K4 MAP3K1 MAP3K14 MAP4K2 MAPK1 MAPK8IP3 MARF1 MATK MB21D2 MCL1 MCM4 MCRIP1 MDM2 MDM4 MED12 MEF2B MEN1 MEOX1 MET METAP1 METTL23 MFSD11 MIEN1 MIMS2 MKNK1 MKX MLH1 MPL MPRIP MRAS MRPS15 MRPS18C MSC MSH2 MSH6 MT-ND1 MT-ND2 MTCL2 MTOR MUTYH MXRA7 MYCL MYO15A MYO15B MYO9B MYORG MYRIP MYT1L N4BP2L1 NALCN NARF NCR2 NDE1 NECAP2 NECTIN1 NEK6 NF1 NF2 NFKBIA NKX2-1 NKX2-4 NKX2-6 NOP9 NOTCH1 NOTCH2 NOTCH3 NPM1 NRAS NSD1 NSD2 NSMCE2 NTF3 NTRK1 NTRK2 NTRK3 NXN OPCML OPRPN OR6J1 OSMR OTUD7A PA2G4 PAK3 PALB2 PALM2AKAP2 PANK4 PAPPA2 PARD3 PAX5 PBRM1 PCDH15 PDE10A PDE4C PDE4D PDE9A PDGFRA PDGFRB PDPK1 PELI2 PEPD PERM1 PGBD5 PHF21B PHF6 PHF7 PHKG2 PHLDB1 PIK3CA PIK3R1 PIK3R2 PIM1 PKD1 PKLR PKP4 PLAC8 PLCG1 PLCH2 PLD4 PLEKHA6 PLEKHB2 PLEKHJ1 PLEKHN1 PLXNA1 PMS1 PMS2 PNPLA3 POLD1 POLE POLR2F PPFIBP2 PPM1D PPP1R27 PRAC2 PRB2 PRDM1 PRDM16 PREX1 PRKAG1 PRKAR1A PRKDC PRKN PROC PRR5 PRSS1 PRSS21 PRUNE1 PSME4 PTCH1 PTEN PTPN11 PTPN9 PTPRJ PTPRK PTPRN2 PWP1 PXMP2 RAB3A RAB40B RAC1 RAD18 RAD21 RAD23A RAD50 RAD51 RAF1 RANBP10 RANGAP1 RASGEF1A RAVER2 RB1 RECK REEP5 REEP6 RET RHEB RHOA RIBC1 RIBC2 RIT1 RNASE10 RNF111 RNF150 RNF152 RNF32 RNF43 ROS1 RPS24 RSF1 RUNX1 S100Z SBK1 SCAMP4 SCAP SCAPER SCGB1C1 SDHB SDK1 SDK2 SETBP1 SETD2 SF3B1 SGMS1 SH2B2 SH2D2A SH3PXD2A SHANK2 SHISAL1 SHMT1 SIX1 SLC13A2 SLC16A7 SLC25A45 SLC30A6 SLC35F5 SLIT2 SMAD2 SMAD4 SMARCA4 SMARCB1 SMC1A SMC1B SMC3 SMC6 SMCR8 SMO SOCS5 SOHLH2 SOWAHC SOX1 SOX10 SOX17 SOX2 SOX8 SPOP SPTAN1 SPTBN4 SRC SRSF2 SSC4D STAG2 STAT3 STK11 STRADA STT3A SUFU SUZ12 SYN1 TACC2 TAFA4 TAL1 TBC1D12 TCF3 TCF7L1 TCF7L2 TENT5C TERT TESK2 TET2 TGFBR2 TIE1 TIMM8A TM9SF2 TMCC2 TMED1 TMEM108 TMEM178B TNFAIP3 TNFRSF14 TNKS2 TOE1 TP53 TP53TG3C TPM1 TPTE TRAF3 TRAM2 TRIP10 TRPC6 TSC1 TSC2 TSGA10 TSHR TSNARE1 TSPAN31 TSPAN4 TTC7B TTLL10 TTYH1 TUBA4A TUBA4B TXNRD2 U2AF1 U2AF1L4 U2AF2 UBE2QL1 UBE3B UBTD1 UBXN2B UBXN6 UPK3B UQCC5 USE1 UTP23 VHL VRK1 VSTM4 WIPF2 WSCD1 WT1 XPO1 XPO6 XPR1 XRCC2 XRCC3 XRN1 ZBTB22 ZBTB32 ZFYVE21 ZNF217 ZNF276 ZNF28 ZNF423 ZNF496 ZNF598 ZNF625 ZNF710 ZNF91 ZNHIT6 ZP3 ZPBP2 ZRSR2
Column: 41598_2025_96204_MOESM1_ESM.xlsx-LC1_P1_Tissue-ANN_GENE

Genes (356): ABCC5 ABL1 ABRAXAS1 ACTA2 ACVR1B ADA2 AIMP2 AKT1 AKT2 AKT3 ALK APC AR ARAF ARID1A ARID1B ARID2 ASAH1 ASXL1 ATG4B ATM ATR ATRX AURKA AURKB AURKC AXIN2 BAP1 BCL2 BCL6 BCOR BCORL1 BCR BIRC3 BLM BNIPL BORCS8-MEF2B BRAF BRCA1 BRCA2 BRIP1 BRSK2 BTK BYSL C11orf65 C12orf43 C16orf86 CA5B CALR CARD11 CBARP CBL CBLB CCND1 CCND3 CCNE1 CCNL1 CD274 CD79B CDC73 CDH1 CDK12 CDK4 CDK6 CDKN2A CEBPA CHEK1 CHEK2 CIC CREBBP CRLF2 CSF1R CSF3R CTCF CTNNA1 CTNNB1 CUX1 CYLD DAXX DDR2 DICER1 DNAH1 DNAH6 DNAJB2 DNAJC6 DNM2 DNMT3A DOT1L DRC12 DTYMK EED EGFR EGLN1 EMC3 ENKD1 EP300 EPAS1 EPHA5 EPM2AIP1 EPN1 ERBB2 ERBB3 ERBB4 ERG ESR1 ETFRF1 ETV6 EVI2A EXO1 EZH2 FAM20A FANCA FANCC FANCD2 FANCD2OS FANCE FANCF FAS FBXO11 FBXW7 FGF6 FGFR1 FGFR2 FGFR3 FGFR4 FH FLCN FLT3 FLT4 FRS2 FUBP1 GALNT12 GATA2 GATA3 GEN1 GNA11 GNAQ GNAS GREM1 GRIN2A H1-5 H2AC4 H2AC7 H3-3A H3-4 H3C11 H3C2 H3C4 H4C13 H4C2 HGF HMGXB3 HNF1A HOXB13 HPDL HSP90AA1 HSPA4L ID3 IDH1 IDH2 IFI30 IGF1R IGFLR1 IGL IKZF3 IL5 IL7R INHBA IRF4 JAK1 JAK2 JAK3 KAT6A KDM5C KDM6A KDR KEAP1 KHDC4 KIT KLC1 KLLN KMT2A KMT2B KMT2C KMT2D KRAS LETM1 LGALS9 LGALS9C LIMD2 LRP1B LTBP4 MAP2K1 MAP2K2 MAP3K1 MAP3K14 MAP4K2 MCL1 MCRIP1 MDM2 MDM4 MED12 MEF2B MEN1 MET METTL23 MFSD11 MIEN1 MLH1 MRE11 MRPS18C MSH2 MSH6 MTCL2 MTOR MUTYH MXRA7 MYCL NEXN NF1 NF2 NFE2L2 NFKBIA NKX2-1 NKX2-2 NKX2-4 NOTCH1 NOTCH2 NOTCH3 NPM1 NSD1 NSD2 NTRK1 NTRK2 NTRK3 OSMR PA2G4 PALB2 PARD6A PAX5 PBRM1 PDE9A PDGFRA PDGFRB PHF7 PHKG2 PIK3CA PIK3R1 PIK3R2 PIM1 PIP4K2B PKD1 PLCG1 PMS1 PMS2 POLD1 POLE PPP1R27 PRAC2 PRDM16 PRKAG1 PRKAR1A PRKDC PRSS1 PRSS21 PRUNE1 PTCH1 PTEN PTPN11 PTPN9 PTPRN2 PXMP2 RAC1 RAD21 RAD23A RAD50 RAD51 RAF1 RASGEF1A RB1 REEP5 REEP6 RET RHEB RHOA RIBC1 RIT1 RNF43 ROS1 RUNX1 SDHB SETBP1 SETD2 SF3B1 SH2B2 SH2D2A SMAD4 SMARCA4 SMARCB1 SMC1A SMC3 SMO SOCS5 SOX8 SPOP SPRTN SRC SRP19 SRSF2 STAG2 STAT3 STK11 STRADA SUFU SUZ12 SYN1 TAL1 TAPBP TCF3 TENT5C TERT TET2 TGFBR2 TIMM8A TMED1 TMEM108 TNFAIP3 TNFRSF14 TP53 TRAF3 TRB TSC1 TSC2 TSGA10 TSHR TSNARE1 TSPAN31 TUBA4B U2AF1 U2AF1L4 U2AF2 UBXN2B VHL WT1 XPO1 XRCC3 XRN1 ZBTB22 ZBTB32 ZFYVE21 ZNF217 ZNF276 ZNF496 ZNF598 ZPBP2 ZRSR2
Column: 41598_2025_96204_MOESM1_ESM.xlsx-LC1_P1_Organoid-ANN_GENE

Genes (357): ABCC5 ABL1 ABRAXAS1 ACTA2 ACVR1B ADA2 AIMP2 AKT1 AKT2 AKT3 ALK APC AR ARAF ARID1A ARID1B ARID2 ARMH1 ASAH1 ASXL1 ATG4B ATM ATR ATRX AURKA AURKB AURKC AXIN2 BAP1 BCL2 BCL6 BCOR BCORL1 BCR BIRC3 BLM BNIPL BORCS8-MEF2B BRAF BRCA1 BRCA2 BRIP1 BTK BYSL C11orf65 C12orf43 C16orf86 CA5B CALR CARD11 CBARP CBL CBLB CCND1 CCND3 CCNE1 CCNL1 CD274 CD79B CDC73 CDH1 CDK4 CDK6 CDKN2A CEBPA CHEK1 CHEK2 CIC CREBBP CRLF2 CSF1R CSF3R CTCF CTNNB1 CUX1 CYLD DAXX DDR2 DICER1 DNAH1 DNAH6 DNAJB2 DNAJC6 DNM2 DNMT3A DOT1L DRC12 DTYMK EED EGFR EGLN1 EMC3 ENKD1 EP300 EPAS1 EPHA5 EPM2AIP1 EPN1 ERBB2 ERBB3 ERBB4 ERG ESR1 ETFRF1 ETV6 EVI2A EXO1 EZH2 FAM20A FANCA FANCC FANCD2 FANCD2OS FANCE FANCF FAS FBXO11 FBXW7 FGF4 FGF6 FGFR1 FGFR2 FGFR3 FGFR4 FH FLCN FLT3 FLT4 FRS2 FUBP1 GALNT12 GATA2 GATA3 GEN1 GNA11 GNAQ GNAS GREM1 GRIN2A H1-5 H2AC4 H2AC7 H3-3A H3-4 H3C11 H3C2 H3C4 H4C13 H4C2 HGF HMGXB3 HNF1A HOXB13 HPDL HSP90AA1 HSPA4L ID3 IDH1 IDH2 IFI30 IGF1R IGFLR1 IGL IKZF3 IL5 IL7R INHBA IRF4 JAK1 JAK2 JAK3 KAT6A KDM5C KDM6A KDR KEAP1 KHDC4 KIT KLC1 KLLN KMT2A KMT2B KMT2C KMT2D KRAS LETM1 LGALS9 LGALS9B LGALS9C LIMD2 LRP1B LTBP4 MAP2K1 MAP2K2 MAP3K1 MAP3K14 MAP4K2 MCL1 MCRIP1 MDM2 MDM4 MED12 MEF2B MEN1 MET METTL23 MFSD11 MIEN1 MLH1 MRE11 MRPS18C MSH2 MSH6 MTCL2 MTOR MUTYH MXRA7 MYCL NEXN NF1 NF2 NFE2L2 NFKBIA NKX2-1 NKX2-2 NKX2-4 NOTCH1 NOTCH2 NOTCH3 NPM1 NSD1 NSD2 NTRK1 NTRK2 NTRK3 OSMR PA2G4 PALB2 PARD6A PAX5 PBRM1 PDE9A PDGFRA PDGFRB PHF7 PHKG2 PIK3CA PIK3R1 PIK3R2 PIM1 PKD1 PLCG1 PMS1 PMS2 POLD1 POLE PPP1R27 PRAC2 PRDM16 PRKAG1 PRKAR1A PRKDC PRSS1 PRSS21 PRUNE1 PTCH1 PTEN PTPN11 PTPN9 PTPRN2 PXMP2 RAC1 RAD21 RAD23A RAD50 RAD51 RAF1 RASGEF1A RB1 REEP5 REEP6 RET RHEB RHOA RIBC1 RIT1 RNF43 ROS1 RUNX1 SDHB SETBP1 SETD2 SF3B1 SH2B2 SH2D2A SLC13A2 SMAD4 SMARCA4 SMARCB1 SMC1A SMC3 SMO SOCS5 SOX2 SOX8 SPOP SPRTN SRC SRP19 SRSF2 STAG2 STAT3 STK11 STRADA SUFU SUZ12 SYN1 TAL1 TAPBP TCF3 TENT5C TERT TET2 TGFBR2 TIMM8A TMED1 TMEM108 TNFAIP3 TNFRSF14 TP53 TRAF3 TRB TSC1 TSC2 TSGA10 TSHR TSNARE1 TSPAN31 TUBA4B U2AF1 U2AF1L4 U2AF2 UBXN2B VHL WT1 XPO1 XRCC3 XRN1 ZBTB22 ZBTB32 ZFYVE21 ZNF217 ZNF276 ZNF496 ZNF598 ZPBP2 ZRSR2
Column: 41598_2025_96204_MOESM1_ESM.xlsx-LC1_P1_S1-ANN_GENE

Genes (362): ABCC5 ABI3BP ABL1 ABRAXAS1 ACTA2 ACVR1B ADA2 AIMP2 AKT1 AKT2 AKT3 ALK APC AR ARAF ARID1A ARID1B ARID2 ASAH1 ASXL1 ATG4B ATM ATR ATRX AURKA AURKB AURKC AXIN1 AXIN2 BAP1 BCL2 BCL6 BCOR BCORL1 BCR BIRC3 BLM BNIPL BORCS8-MEF2B BRAF BRCA1 BRCA2 BRIP1 BRSK2 BTK BYSL C11orf65 C12orf43 C16orf86 CA5B CALR CARD11 CBARP CBL CBLB CCND1 CCND3 CCNE1 CCNL1 CD274 CD79B CDC73 CDH1 CDK4 CDK6 CDKN2A CEBPA CHEK1 CHEK2 CIC CREBBP CRLF2 CSF1R CSF3R CTCF CTNNB1 CUX1 CYLD DAXX DDR2 DICER1 DNAH1 DNAH6 DNAJB2 DNAJC6 DNM2 DNMT3A DOT1L DRC12 DTYMK EED EGFR EGLN1 ENKD1 EP300 EPAS1 EPHA5 EPM2AIP1 EPN1 ERBB2 ERBB3 ERBB4 ERG ESR1 ETFRF1 ETV6 EVI2A EXO1 EZH2 FAM20A FANCA FANCC FANCD2 FANCD2OS FANCE FANCF FAS FBXO11 FBXW7 FGF4 FGF6 FGFR1 FGFR2 FGFR3 FGFR4 FH FLCN FLT3 FLT4 FRS2 FUBP1 GALNT12 GATA2 GATA3 GEN1 GNA11 GNAQ GNAS GREM1 GRIN2A H1-5 H2AC4 H2AC7 H3-3A H3-4 H3C11 H3C2 H3C4 H4C13 H4C2 HGF HMGXB3 HNF1A HOXB13 HPDL HSP90AA1 HSPA4L ID3 IDH1 IDH2 IFI30 IGF1R IGFLR1 IGL IKZF3 IL5 IL7R INHBA IRF4 JAK1 JAK2 JAK3 KAT6A KDM5C KDM6A KDR KEAP1 KHDC4 KIT KLC1 KLLN KMT2A KMT2B KMT2C KMT2D KRAS LETM1 LGALS9 LGALS9C LIMD2 LRP1B LTBP4 MAP2K1 MAP2K2 MAP3K1 MAP3K14 MAP4K2 MCL1 MCRIP1 MDM2 MDM4 MED12 MEF2B MEN1 MET METTL23 MFSD11 MIEN1 MLH1 MRE11 MRPS18C MSH2 MSH6 MTCL2 MTOR MUTYH MXRA7 MYCL NF1 NF2 NFE2L2 NFKBIA NKX2-1 NKX2-2 NKX2-4 NOTCH1 NOTCH2 NOTCH3 NPM1 NSD1 NSD2 NTRK1 NTRK2 NTRK3 OSMR PA2G4 PAFAH1B3 PALB2 PARD6A PAX5 PBRM1 PDE9A PDGFRA PDGFRB PDIA2 PHF7 PHKG2 PIK3CA PIK3R1 PIK3R2 PIM1 PIP4K2B PKD1 PLCG1 PMS1 PMS2 POLD1 POLE PPP1R27 PRAC2 PRDM1 PRDM16 PRKAG1 PRKAR1A PRKDC PRSS1 PRSS21 PRUNE1 PTCH1 PTEN PTPN11 PTPN9 PTPRN2 PXMP2 RAC1 RAD21 RAD23A RAD50 RAD51 RAF1 RASGEF1A RB1 REEP5 REEP6 RET RHEB RHOA RIBC1 RIT1 RNF43 ROS1 RUNX1 SDHB SETBP1 SETD2 SF3B1 SH2B2 SH2D2A SLC13A2 SMAD4 SMARCA4 SMARCB1 SMC1A SMC3 SMO SOCS1 SOCS5 SOX2 SOX8 SPOP SPRTN SRC SRP19 SRSF2 STAG2 STAT3 STK11 STRADA SUFU SUZ12 SYN1 TAL1 TAPBP TCF3 TENT5C TERT TET2 TGFBR2 TIMM8A TMED1 TMEM108 TNFAIP3 TNFRSF14 TP53 TRAF3 TRB TSC1 TSC2 TSGA10 TSHR TSNARE1 TSPAN31 TUBA4B U2AF1 U2AF1L4 U2AF2 UBXN2B VHL WT1 XPO1 XRCC3 XRN1 ZBTB22 ZBTB32 ZFYVE21 ZNF217 ZNF276 ZNF496 ZNF598 ZPBP2 ZRSR2 ZSCAN22
Column: 41598_2025_96204_MOESM1_ESM.xlsx-LC1_P1_S2-ANN_GENE

Genes (360): ABCC5 ABL1 ABRAXAS1 ACTA2 ACVR1B ADA2 AIMP2 AKT1 AKT2 AKT3 ALK APC AR ARAF ARID1A ARID1B ARID2 ASAH1 ASXL1 ATG4B ATM ATP7B ATR ATRX AURKA AURKB AURKC AXIN2 BAP1 BCL2 BCL6 BCOR BCORL1 BCR BIRC3 BLM BNIPL BORCS8-MEF2B BRAF BRCA1 BRCA2 BRIP1 BRSK2 BTK BYSL C11orf65 C12orf43 C16orf86 CA5B CALR CARD11 CBARP CBL CBLB CCND1 CCND3 CCNE1 CCNL1 CD274 CD79B CDC73 CDH1 CDK12 CDK4 CDK6 CDKN2A CDKN2B CEBPA CHEK1 CHEK2 CIC CREBBP CRLF2 CSF1R CSF3R CTCF CTNNA1 CTNNB1 CUX1 CYLD DAXX DDR2 DICER1 DNAH1 DNAH6 DNAJB2 DNAJC6 DNM2 DNMT3A DOT1L DRC12 DTYMK EED EGFR EGLN1 EMC3 ENKD1 EP300 EPAS1 EPHA5 EPM2AIP1 EPN1 ERBB2 ERBB3 ERBB4 ERG ESR1 ETFRF1 ETV6 EVI2A EXO1 EZH2 FAM20A FANCA FANCC FANCD2 FANCD2OS FANCE FANCF FAS FBXO11 FBXW7 FGF4 FGF6 FGFR1 FGFR2 FGFR3 FGFR4 FH FLCN FLT3 FLT4 FRS2 FUBP1 GALNT12 GATA2 GATA3 GEN1 GNA11 GNAQ GNAS GREM1 H1-5 H2AC4 H2AC7 H3-3A H3-4 H3C11 H3C2 H3C4 H4C13 H4C2 HGF HMGXB3 HNF1A HOXB13 HPDL HSP90AA1 HSPA4L ID3 IDH1 IDH2 IFI30 IGF1R IGFLR1 IGL IKZF3 IL5 IL7R INHBA IRF4 JAK1 JAK2 JAK3 KAT6A KDM5C KDM6A KDR KEAP1 KHDC4 KIT KLC1 KMT2A KMT2B KMT2C KMT2D KRAS LGALS9 LGALS9C LIMD2 LRP1B LTBP4 MAP2K1 MAP2K2 MAP3K1 MAP3K14 MAP4K2 MCL1 MCM4 MCRIP1 MDM2 MDM4 MED12 MEF2B MEN1 MET METTL23 MFSD11 MIEN1 MLH1 MRE11 MRPS18C MSH2 MSH6 MTCL2 MTOR MUTYH MXRA7 MYCL NEXN NF1 NF2 NFE2L2 NFKBIA NKX2-1 NKX2-2 NKX2-4 NOTCH1 NOTCH2 NOTCH3 NPM1 NSD1 NSD2 NTRK1 NTRK2 NTRK3 OSMR PA2G4 PALB2 PARD6A PAX5 PBRM1 PDE9A PDGFRA PDGFRB PHF7 PHKG2 PIK3CA PIK3R1 PIK3R2 PIM1 PKD1 PLCG1 PMS1 PMS2 POLD1 POLE PPP1R27 PRAC2 PRDM1 PRDM16 PRKAG1 PRKAR1A PRKDC PRSS1 PRSS21 PRUNE1 PTCH1 PTEN PTPN11 PTPRN2 PXMP2 RAC1 RAD21 RAD23A RAD50 RAD51 RAF1 RASGEF1A RB1 REEP5 REEP6 RET RFC1 RHEB RHOA RIBC1 RIT1 RNF43 ROS1 RUNX1 SDHB SETBP1 SETD2 SF3B1 SH2B2 SH2D2A SLC13A2 SMAD4 SMARCA4 SMARCB1 SMC1A SMC3 SMO SOCS5 SOX8 SPIB SPOP SPRTN SRC SRP19 SRSF2 STAG2 STAT3 STK11 STRADA SUFU SUZ12 SYN1 TAL1 TAPBP TCF3 TENT5C TERT TET2 TGFBR2 TIMM8A TMED1 TMEM108 TNFAIP3 TNFRSF14 TP53 TRAF3 TRB TSC1 TSC2 TSGA10 TSHR TSNARE1 TSPAN31 TUBA4B U2AF1 U2AF1L4 U2AF2 UBXN2B VHL WT1 XPO1 XRCC3 XRN1 ZBTB22 ZBTB32 ZFYVE21 ZNF217 ZNF276 ZNF496 ZNF598 ZPBP2 ZRSR2 ZSCAN22
Column: 41598_2025_96204_MOESM1_ESM.xlsx-LC1_P1_S3-ANN_GENE

Genes (1533): ABCA2 ABCA3 ABCC5 ABCG1 ABL1 ABL2 ABRAXAS1 ABT1 ACER2 ACOXL ACSF2 ACTA2 ACVR1B ADA2 ADAMTS17 ADAMTSL1 ADAMTSL2 ADARB1 ADAT3 ADCY5 ADCYAP1R1 ADGRA1 ADGRD1 ADGRD2 ADRA1B AGAP1 AGAP3 AGBL5 AGPAT3 AGPAT4 AGRN AHCY AHNAK AIMP2 AK7 AKT1 AKT2 AKT3 ALCAM ALDH1A2 ALDH2 ALDH3B1 ALK ALOX15B AMMECR1 AMOTL1 AMPD2 ANGPTL5 ANKFY1 ANKH ANKRD27 ANKRD29 ANO2 ANXA13 AP1M2 APC APMAP APOL3 AR ARAF ARAP1 ARAP3 ARB2A ARF5 ARHGAP22 ARHGAP26 ARHGAP39 ARHGAP8 ARHGEF1 ARHGEF10L ARHGEF19 ARHGEF7 ARID1A ARID1B ARID2 ARID5B ARL15 ARL17B ARMH1 ARRB1 ART3 ARVCF ARX ASAH1 ASIC2 ASMTL ASTN1 ASXL1 ATAD2 ATCAY ATF3 ATG10 ATG2B ATG4B ATG7 ATM ATP10A ATP11A ATP2A3 ATP2B2 ATP4B ATP6V1A ATP7B ATP9A ATR ATRNL1 ATRX ATXN1L AURKA AURKB AURKC AXIN2 B4GALNT3 BAALC BAIAP2L1 BANP BAP1 BCAM BCAR3 BCL11B BCL2 BCL2L1 BCL6 BCOR BCORL1 BCR BDH2 BFSP2 BGN BHLHE22 BIN1 BIRC3 BIRC6 BLM BLOC1S5 BMERB1 BMP1 BMP4 BMP8A BNIPL BORCS8-MEF2B BRAF BRCA1 BRCA2 BRINP1 BRIP1 BRPF1 BRSK2 BTBD2 BTK BYSL C10orf90 C11orf21 C11orf58 C11orf65 C12orf43 C15orf61 C16orf86 C16orf95 C19orf33 C1QTNF12 C1orf174 C22orf15 C22orf31 C2CD2 C2CD3 C4orf46 C8G C8orf44-SGK3 C9orf72 CA5B CABLES1 CACNA1C CACNA1D CACNA1H CACNA2D2 CACNA2D4 CACNG1 CACNG2 CADM1 CALR CAMKK2 CAMP CAMTA1 CAPN13 CAPN2 CAPZB CARD10 CARD11 CASR CASZ1 CAVIN2 CBARP CBL CBLB CBLC CBS CC2D1A CCDC149 CCDC57 CCDC88B CCDC91 CCN5 CCND1 CCND3 CCNE1 CCNL1 CD151 CD209 CD274 CD37 CD3G CD48 CD79A CD79B CDC34 CDC42BPB CDC42EP4 CDC6 CDC73 CDCP1 CDH1 CDH13 CDH23 CDH4 CDK12 CDK4 CDK5RAP2 CDK6 CDKN2A CDKN2D CDX1 CEACAM20 CEBPA CELF2 CELF5 CENPA CEP126 CEP192 CEP72 CEP85L CES4A CFAP263 CFAP46 CFAP58 CFAP74 CFAP77 CFL1 CHAD CHCHD10 CHCHD6 CHD5 CHD6 CHEK1 CHEK2 CHERP CHLSN CHPF2 CHRNA4 CHRNB2 CIC CIMIP4 CLBA1 CLCN4 CLCNKB CLEC11A CLEC16A CLMB CLPTM1 CMTM5 CNGB1 CNKSR1 CNN3 CNOT3 CNPY4 CNR2 CNTNAP2 COL16A1 COL21A1 COL23A1 COL26A1 COL4A1 COL5A1 COQ8A CORO1B CPNE4 CPNE5 CPSF1 CPXM2 CRAMP1 CREB5 CREBBP CRLF2 CRLF3 CRTC1 CRTC3 CRYBG3 CRYL1 CSDE1 CSF1R CSF3R CSMD3 CTBP2 CTCF CTIF CTNNA1 CTNNA2 CTNNA3 CTNNB1 CTNNBL1 CTNND2 CUX1 CUX2 CXCR4 CYLD CYP19A1 D2HGDH DAAM2 DAB1 DAB2IP DAGLB DAPK1 DAXX DBH DCBLD2 DDR2 DDX1 DEFB131A DEGS2 DENND6B DGKH DGKZ DHRSX DICER1 DISC1 DISP3 DKK3 DLG1 DLG3 DLGAP1 DLGAP2 DLX1 DMD DNAH1 DNAH2 DNAH6 DNAJA3 DNAJB2 DNAJB5 DNAJB6 DNAJC11 DNAJC22 DNAJC6 DNAL1 DNER DNM2 DNMT3A DOCK1 DOCK2 DOK7 DOT1L DPF3 DRC1 DSCAML1 DST DTHD1 DTL DTNA DTNB DTYMK DUSP10 DUSP12 DXO DYNC2I1 DYSF EBF3 ECE2 ECHDC3 ECT2L EDEM2 EED EEF1D EEFSEC EFHC1 EFR3A EGFR EGLN1 EGLN3 EHD1 EHMT1 EIF2B5 EIF3M EIF5 ELMO1 ELN ELOB EMC3 EMILIN1 EML1 EML4 ENKD1 ENPP6 EP300 EPAS1 EPHA3 EPHA5 EPHB1 EPM2AIP1 EPN1 ERBB2 ERBB3 ERBB4 ERG ERGIC1 ERICH1 ESPL1 ESR1 ESYT2 ETFDH ETFRF1 ETV6 EVI2A EVL EVPL EXD3 EXO1 EXOC2 EXOC4 EXOC6 EZH2 F2RL3 FAAP20 FAM110A FAM110D FAM186A FAM20A FAM20C FAM219A FAM222B FAM227A FAM241B FAM81A FANCA FANCC FANCD2 FANCD2OS FANCE FANCF FARP1 FAS FASN FAT3 FAXC FBN3 FBRSL1 FBXL16 FBXL5 FBXO11 FBXW7 FCAR FCGR2B FGD1 FGF13 FGF6 FGFR1 FGFR2 FGFR3 FGFR4 FH FHIP2B FIBCD1 FIG4 FILIP1 FIP1L1 FLCN FLT3 FLT4 FLVCR2 FMNL2 FOXD4L1 FOXK1 FREM3 FREY1 FRMD1 FRMD4A FRS2 FUBP1 FUT7 FZR1 GABBR2 GABRA2 GABRB1 GABRB2 GABRP GAL3ST2 GALNT12 GALNT16 GALNT17 GALNT2 GALNT9 GAP43 GAS2 GAS7 GASK1A GATA1 GATA2 GATA3 GATAD2A GCC1 GCNA GDPD5 GEN1 GFOD1 GFRA2 GJB7 GLB1L3 GLDC GLG1 GLI2 GLIS2 GLIS3 GLP1R GMPPA GNA11 GNA14 GNAI2 GNAQ GNAS GNB1 GOLGA3 GOPC GOSR1 GPC1 GPR15LG GPSM1 GPT2 GRB7 GREB1 GREM1 GRHL1 GRIA1 GRID1 GRIN1 GRIN2A GRIP1 GRM8 GRTP1 GSTCD GSTP1 GTF2H1 GTF3C1 GYPC H1-5 H2AC4 H2AC7 H2BC12L H2BW1 H2BW2 H3-3A H3-4 H3C11 H3C2 H3C4 H4C13 H4C2 HACD1 HAS1 HAUS7 HDAC1 HDAC4 HDLBP HELLS HES4 HFE HGF HIC1 HILPDA HIVEP3 HK1 HK2 HLA-A HLA-DPA1 HLA-DPB1 HLA-DQA1 HLA-G HMGXB3 HNF1A HNF1B HOMER2 HOOK2 HOXB13 HPDL HS3ST2 HS6ST1 HSD3B7 HSF2BP HSP90AA1 HSP90B1 HSPA4L HSPG2 HTR1E HTR6 HTRA3 ICAM3 ID3 IDH1 IDH2 IDNK IFI27L2 IFI30 IGF1R IGFLR1 IKZF3 IL16 IL25 IL7R IMPA2 ING5 INHBA INSR INSRR INSYN2B INTS12 INTS4 IP6K3 IRF2 IRF4 IRS1 ISM1 ISM2 IST1 ISY1-RAB43 ITGB4 JAG2 JAK1 JAK2 JAK3 JAKMIP3 JUP KALRN KANK1 KAT6A KATNAL1 KATNIP KAZN KCNAB1 KCNAB2 KCNC4 KCNJ12 KCNJ6 KCNK12 KCNK18 KCNQ1 KDELR2 KDM5C KDM6A KDM6B KDR KEAP1 KHDC4 KHK KIAA1671 KIF1A KIF26B KIT KLC1 KLHL35 KLLN KMT2A KMT2B KMT2C KMT2D KRABD1 KRABD3 KRAS KRI1 KRT31 KRT8 KRT80 KRTAP10-12 KRTAP5-8 L3MBTL1 LAMC2 LARS2 LCN10 LCN12 LCN6 LCN9 LDLRAD4 LEKR1 LENG1 LEPROTL1 LETM1 LGALS9 LGALS9B LGALS9C LGI2 LHPP LIG3 LIMD2 LIMK1 LIPC LLGL1 LMTK1 LMX1B LPCAT1 LRATD2 LRBA LRFN5 LRMDA LRP1 LRP11 LRP1B LRP4 LRPPRC LRRC26 LRRC27 LRRC36 LRRC4B LRRC7 LRRC75A LRRFIP1 LRRFIP2 LSM14B LSM4 LTBP1 LTBP4 LTO1 LYPD5 LYRM4 LYST MACF1 MAD1L1 MAGEC3 MAN2B2 MANBA MAP2K1 MAP2K2 MAP2K4 MAP3K1 MAP3K14 MAP3K5 MAP4K2 MAPK1 MAPK8IP1 MAPK8IP3 MARF1 MARK3 MARVELD2 MATK MATN1 MB MB21D2 MBLAC1 MBP MC5R MCEMP1 MCL1 MCM4 MCRIP1 MDH2 MDM2 MDM4 MED12 MED13 MEF2B MEF2D MEGF8 MEN1 MET METAP1D METTL23 MFGE8 MFSD11 MGAT5 MIA3 MIB2 MICAL3 MICU3 MID2 MIEN1 MIMS2 MITF MKLN1 MLH1 MLXIP MMP11 MMP26 MMUT MOB2 MOCOS MOGAT3 MORF4L1 MORN3 MPG MPPED1 MPRIP MRE11 MROH2A MRPS18C MSH2 MSH6 MSL3 MSRB1 MT-ATP6 MT-ATP8 MT-CO1 MT-CO2 MT-CO3 MT-CYB MT-ND1 MT-ND2 MT-ND3 MT-ND4 MT-ND4L MT-ND5 MT-ND6 MTCL2 MTG1 MTHFSD MTOR MTRR MTUS2 MUC5B MUS81 MUTYH MXRA7 MYCL MYH6 MYLK MYO15A MYO15B MYO18A MYO1F MYO3A MYO9B MYOM2 MYRF MYRFL MYRIP MYT1L N4BP2L1 NAA50 NAALADL2 NADSYN1 NAPA NCALD NCF2 NCK2 NCOA2 NCOR2 NDE1 NDUFAF2 NDUFS8 NECAB2 NECAP2 NECTIN1 NEK6 NF1 NF2 NFAM1 NFATC1 NFE2L2 NFKBIA NHERF2 NHLRC4 NIPBL NIPSNAP2 NKX1-1 NKX2-1 NKX2-2 NKX2-4 NKX2-5 NKX2-6 NOD1 NOL4L NOL6 NOL9 NOM1 NOTCH1 NOTCH2 NOTCH3 NOTUM NOXO1 NPM1 NRAS NRBP1 NRG1 NRXN1 NRXN3 NSD1 NSD2 NSG2 NTF3 NTM NTRK1 NTRK2 NTRK3 NTSR1 NUDT18 NUDT3 NUP210 NUP35 NXN NYX ODF2L OGT OPCML OPRD1 OR2A14 ORC3 OSMR OST4 OTOF P2RY2 PA2G4 PACC1 PACS1 PACS2 PAH PAK3 PAK4 PALB2 PALM2AKAP2 PANK4 PARD6A PARD6G PARVB PAX5 PAX6 PBRM1 PCDH11X PCDH15 PCDH7 PCDHA1 PCDHA10 PCDHA11 PCDHA12 PCDHA13 PCDHA2 PCDHA3 PCDHA4 PCDHA5 PCDHA6 PCDHA7 PCDHA8 PCDHA9 PCGF6 PDE4C PDE4D PDE8B PDE9A PDGFRA PDGFRB PDIA5 PDK1 PDPK1 PDX1 PDZD2 PDZD7 PEMT PEPD PERM1 PEX14 PEX5L PFKFB1 PFKL PHACTR3 PHB1 PHF3 PHF6 PHF7 PHKG2 PHRF1 PI4KA PID1 PIGG PIGP PIGQ PIK3C2B PIK3CA PIK3R1 PIK3R2 PIK3R6 PILRA PIM1 PIP4P2 PITPNM2 PKD1 PKD2 PKN2 PKP1 PKP3 PLA2G2F PLAAT4 PLAC8 PLCB4 PLCE1 PLCG1 PLCH2 PLEKHA6 PLEKHB2 PLEKHG3 PLEKHG4B PLEKHH1 PLEKHJ1 PLEKHN1 PLIN1 PLXNA1 PLXNB2 PMS1 PMS2 PNPLA3 POC1A PODNL1 POFUT2 POLA1 POLA2 POLD1 POLE POLR2F POLR2L POLR3D POLR3F POLR3K POU2AF2 POU6F2 PPIL4 PPM1D PPP1R11 PPP1R14C PPP1R1B PPP1R27 PPP2R2B PPP2R3B PPP2R5C PPP2R5E PPP6R1 PRAC2 PRAMEF1 PRB2 PRDM1 PRDM16 PREX1 PRICKLE2 PRKAG1 PRKAR1A PRKAR1B PRKCZ PRKDC PRKN PROCR PRR5-ARHGAP8 PRRC1 PRRC2C PRSS1 PRSS21 PRSS3 PRSS36 PRSS50 PRSS53 PRTN3 PRUNE1 PSKH1 PSMA7 PSMD3 PSME4 PSMG2 PSMG4 PTCH1 PTEN PTGIS PTK6 PTPA PTPN11 PTPN9 PTPRCAP PTPRF PTPRJ PTPRK PTPRN2 PTPRS PTPRU PTPRZ1 PTX4 PWP1 PXMP2 PXYLP1 R3HDM1 RAB11FIP5 RAB19 RAB20 RAB3A RAB43 RABGAP1L RAC1 RAD17 RAD18 RAD21 RAD23A RAD50 RAD51 RAD52 RAF1 RALGAPA1 RANGAP1 RAPGEF1 RASA3 RASGEF1A RAVER2 RB1 RBBP8 RBBP9 RBFOX1 RBFOX3 RBM19 RDH13 RECK REEP1 REEP5 REEP6 RERE RET RGS12 RHBDD2 RHBDF1 RHEB RHOA RHPN2 RIBC1 RIBC2 RIMS2 RIT1 RND1 RNF111 RNF150 RNF152 RNF39 RNF43 RNGTT ROBO1 ROBO2 ROPN1B ROPN1L ROR2 ROS1 RPL39L RPL3L RPS10-NUDT3 RPS23 RPS6KA2 RPS6KA4 RPS6KA6 RPS6KB2 RPTOR RRP1B RSF1 RSPO4 RTN4R RTN4RL1 RUNX1 RUSF1 S100A9 SAMD14 SAMHD1 SAP130 SARDH SBNO2 SCAMP4 SCAP SCAPER SCARB2 SCN8A SCRIB SCUBE1 SDC2 SDCBP2 SDHAF3 SDHB SDK1 SDK2 SDR42E2 SEC22A SEMA5A SEMA6D SEMA7A SEPSECS SERPINA12 SERPINA6 SERPINE1 SETBP1 SETD1A SETD1B SETD2 SEZ6L SF3B1 SFXN1 SGCZ SGSM1 SH2B2 SH2D2A SH2D4B SH3BP4 SH3PXD2A SHANK3 SHB SHROOM3 SIK1 SIN3B SIX1 SKIC3 SLAIN2 SLC10A3 SLC13A2 SLC16A10 SLC16A7 SLC22A10 SLC22A14 SLC22A15 SLC22A23 SLC22A25 SLC22A3 SLC24A3 SLC25A21 SLC25A26 SLC25A41 SLC25A53 SLC26A2 SLC30A6 SLC32A1 SLC35E4 SLC35F1 SLC35F2 SLC35F5 SLC35F6 SLC38A10 SLC38A9 SLC39A10 SLC39A4 SLC41A3 SLC45A1 SLC6A16 SLC7A7 SLC9B2 SLCO2A1 SLIT3 SMAD2 SMAD4 SMARCA1 SMARCA2 SMARCA4 SMARCB1 SMARCD3 SMC1A SMC1B SMC3 SMC6 SMG6 SMG7 SMIM7 SMO SMOC2 SMPD3 SMTN SMYD3 SND1 SNED1 SNPH SNRNP25 SNRNP40 SNRNP70 SNTA1 SNX10 SNX29 SNX32 SOCS5 SORCS2 SORL1 SOWAHC SOX1 SOX10 SOX2 SOX8 SP1 SP6 SPAG16 SPATS2L SPMIP6 SPOP SPRN SPRY3 SPTAN1 SPTB SRC SRD5A2 SRGAP3 SRRM2 SRSF2 SSTR5 ST18 ST6GAL1 STAG2 STARD3 STAT3 STEAP1B STIMATE STIMATE-MUSTN1 STK11 STK32A STK32C STRADA STT3A SUFU SUZ12 SYAP1 SYN1 SYN3 SYNDIG1 SYNE3 SYT9 TAFA5 TAL1 TANC1 TANGO6 TAPBP TAPBPL TARBP1 TAS1R2 TBC1D22A TBL1X TBL3 TCF3 TCP11 TEAD3 TENT5C TERT TESC TESK2 TET2 TEX35 TFEB TGFBR2 THSD4 TIAM1 TIE1 TIGD5 TIMM8A TIPE3 TIPRL TLDC2 TLR5 TMC3 TMC4 TMED1 TMED3 TMEM108 TMEM132B TMEM132C TMEM132E TMEM154 TMEM178A TMEM178B TMEM179 TMEM201 TMEM210 TMEM250 TMEM268 TMEM38A TMEM86B TMTC4 TNFAIP3 TNFRSF14 TNIK TNNT3 TNPO1 TNRC18 TNS3 TOE1 TP53 TP73 TPCN2 TPM2 TPTE TRAF3 TRAF3IP2 TRAF4 TRAF7 TRAM2 TRAPPC12 TRAPPC5 TRAPPC9 TRIM63 TRIM66 TRPC6 TRPM2 TRPV3 TRRAP TSC1 TSC2 TSGA10 TSHR TSKU TSNARE1 TSPAN11 TSPAN31 TSPAN32 TSPAN4 TSPEAR TTC39C TTC7B TTLL10 TTLL7 TTYH3 TUBA1B TUBA4A TUBA4B TUNAR TXN TXNDC5 TXNRD2 U2AF1 U2AF1L4 U2AF2 UBE2E2 UBE2J2 UBE3B UBE4A UBL4A UBXN11 UBXN2B UBXN6 UGT1A10 UGT1A3 UGT1A4 UGT1A5 UGT1A6 UGT1A7 UGT1A8 UGT1A9 UMODL1 UNC79 UPK3B UPP2 UQCC5 USE1 USH2A USP32 USP43 UTP23 VAMP1 VASP VCAN VDR VHL VIPR2 VLDLR VSIG8 VWA5B1 VWF WDFY4 WDR24 WDR27 WDR4 WDR70 WDR88 WHR1 WHRN WNK2 WNT2 WSCD1 WT1 WWOX XKR5 XPO1 XPO6 XPR1 XRCC2 XRCC3 XRN1 YIF1B ZBED1 ZBED11 ZBTB1 ZBTB22 ZBTB25 ZBTB32 ZBTB46 ZCCHC14 ZDHHC14 ZDHHC15 ZFAND3 ZFAT ZFHX3 ZFHX4 ZFR2 ZFYVE21 ZFYVE28 ZMAT4 ZMIZ1 ZNF16 ZNF180 ZNF217 ZNF276 ZNF41 ZNF423 ZNF496 ZNF592 ZNF598 ZNF600 ZNF646 ZNF682 ZNF701 ZNF703 ZNF710 ZNF717 ZNF721 ZNF730 ZNF746 ZNF761 ZNF775 ZNF821 ZNF831 ZNF853 ZNF875 ZNF91 ZNG1B ZNHIT6 ZNRF3 ZP1 ZPBP2 ZRSR2 ZSWIM5 ZSWIM6
Column: 41598_2025_96204_MOESM1_ESM.xlsx-LC1_P2_Tissue-ANN_GENE

Genes (364): ABCC5 ABL1 ABRAXAS1 ACSF2 ACTA2 ACVR1B ADA2 AIMP2 AKT1 AKT2 AKT3 ALK APC AR ARAF ARID1A ARID1B ARID2 ASAH1 ASXL1 ATG4B ATM ATP7B ATR ATRX AURKA AURKB AURKC AXIN2 BAP1 BCL2 BCL6 BCOR BCORL1 BCR BIRC3 BLM BNIPL BORCS8-MEF2B BRAF BRCA1 BRCA2 BRIP1 BRSK2 BTK BYSL C11orf65 C12orf43 C16orf86 CA5B CALR CARD11 CBARP CBL CBLB CCND1 CCND3 CCNE1 CCNL1 CD274 CD79B CDC73 CDH1 CDK4 CDK6 CDKN2A CEBPA CHAD CHEK1 CHEK2 CIC CREBBP CRLF2 CSF1R CSF3R CTCF CTNNA1 CTNNB1 CUX1 CYLD DAXX DDR2 DICER1 DNAH1 DNAH6 DNAJB2 DNAJC6 DNM2 DNMT3A DOT1L DRC12 DTYMK EED EGFR EGLN1 EMC3 ENKD1 EP300 EPAS1 EPHA5 EPM2AIP1 EPN1 ERBB2 ERBB3 ERBB4 ERG ESR1 ETFRF1 ETV6 EVI2A EXO1 EZH2 FAM20A FANCA FANCC FANCD2 FANCD2OS FANCE FANCF FAS FBXO11 FBXW7 FGF4 FGF6 FGFR1 FGFR2 FGFR3 FGFR4 FH FLCN FLT3 FLT4 FRS2 FUBP1 GALNT12 GATA2 GATA3 GEN1 GNA11 GNAQ GNAS GREM1 GRIN2A H1-5 H2AC4 H2AC7 H3-3A H3-4 H3C11 H3C2 H3C4 H4C13 H4C2 HGF HMGXB3 HNF1A HOXB13 HPDL HSP90AA1 HSPA4L ID3 IDH1 IDH2 IFI30 IGF1R IGFLR1 IGL IKZF3 IL5 IL7R INHBA IRF4 JAK1 JAK2 JAK3 KAT6A KDM5C KDM6A KDR KEAP1 KHDC4 KIT KLC1 KLLN KMT2A KMT2B KMT2C KMT2D KRAS LETM1 LGALS9 LGALS9B LGALS9C LIMD2 LRP1B LTBP4 MAP2K1 MAP2K2 MAP3K1 MAP3K14 MAP4K2 MCL1 MCRIP1 MDM2 MDM4 MED12 MEF2B MEN1 MET METTL23 MFSD11 MIEN1 MITF MKRN2 MLH1 MRE11 MRPS18C MSH2 MSH6 MTCL2 MTOR MUTYH MXRA7 MYCL NEXN NF1 NF2 NFKBIA NKX2-1 NKX2-2 NKX2-4 NOTCH1 NOTCH2 NOTCH3 NPM1 NSD1 NSD2 NTRK1 NTRK2 NTRK3 OSMR PA2G4 PAFAH1B3 PALB2 PARD6A PAX5 PBRM1 PDE9A PDGFRA PDGFRB PHF7 PHKG2 PIK3CA PIK3R1 PIK3R2 PIM1 PKD1 PLCG1 PMS1 PMS2 POLD1 POLE PPP1R27 PRAC2 PRDM1 PRDM16 PRKAG1 PRKAR1A PRKDC PRSS1 PRSS21 PRUNE1 PTCH1 PTEN PTPN11 PTPN9 PTPRN2 PXMP2 RAC1 RAD21 RAD23A RAD50 RAD51 RAF1 RASGEF1A RB1 REEP5 REEP6 RET RHEB RHOA RIBC1 RIT1 RNF43 ROS1 RUNX1 SDHB SETBP1 SETD2 SF3B1 SH2B2 SH2D2A SLC13A2 SMAD4 SMARCA4 SMARCB1 SMC1A SMC3 SMO SOCS5 SOX2 SOX8 SPOP SPRTN SRC SRP19 SRSF2 STAG2 STAT3 STK11 STRADA SUFU SUZ12 SYN1 TAL1 TAPBP TCF3 TENT5C TERT TET2 TGFBR2 TIMM8A TMED1 TMEM108 TNFAIP3 TNFRSF14 TP53 TRAF3 TRB TSC1 TSC2 TSGA10 TSHR TSNARE1 TSPAN31 TUBA4B U2AF1 U2AF1L4 U2AF2 UBXN2B VHL WT1 XPO1 XRCC3 XRN1 ZBTB22 ZBTB32 ZFYVE21 ZNF217 ZNF276 ZNF496 ZNF598 ZPBP2 ZRSR2
Column: 41598_2025_96204_MOESM1_ESM.xlsx-LC1_P2_Organoid-ANN_GENE

Genes (362): ABCC5 ABL1 ABRAXAS1 ACTA2 ACVR1B ADA2 AIMP2 AKT1 AKT2 AKT3 ALK APC AR ARAF ARID1A ARID1B ARID2 ASAH1 ASXL1 ATG4B ATM ATR ATRX AURKA AURKB AURKC AXIN2 BAP1 BCL2 BCL6 BCOR BCORL1 BCR BIRC3 BLM BNIPL BORCS8-MEF2B BRAF BRCA1 BRCA2 BRIP1 BRSK2 BTK BYSL C11orf65 C12orf43 C16orf86 CA5B CALR CARD11 CBARP CBL CBLB CCND1 CCND3 CCNE1 CCNL1 CD274 CD79B CDC73 CDH1 CDK12 CDK4 CDK6 CDKN2A CEBPA CHEK1 CHEK2 CIC CREBBP CRLF2 CSF1R CSF3R CTCF CTNNA1 CTNNB1 CUX1 CYLD DAXX DDR2 DICER1 DNAH1 DNAH6 DNAJB2 DNAJC6 DNM2 DNMT3A DOT1L DRC12 DTYMK EED EGFR EGLN1 EMC3 ENKD1 EP300 EPAS1 EPHA5 EPM2AIP1 EPN1 ERBB2 ERBB3 ERBB4 ERG ESR1 ETFRF1 ETV6 EVI2A EXO1 EZH2 FAM20A FANCA FANCC FANCD2 FANCD2OS FANCE FANCF FAS FBXO11 FBXW7 FGF4 FGF6 FGFR1 FGFR2 FGFR3 FGFR4 FH FLCN FLT3 FLT4 FRS2 FUBP1 GALNT12 GATA2 GATA3 GEN1 GNA11 GNAQ GNAS GREM1 GRIN2A H1-5 H2AC4 H2AC7 H3-3A H3-4 H3C11 H3C2 H3C4 H4C13 H4C2 HGF HMGXB3 HNF1A HOXB13 HPDL HSP90AA1 HSPA4L ID3 IDH1 IDH2 IFI30 IGF1R IGFLR1 IGL IKZF3 IL5 IL7R INHBA IRF4 JAK1 JAK2 JAK3 KAT6A KDM5C KDM6A KDR KEAP1 KHDC4 KIT KLC1 KMT2A KMT2B KMT2C KMT2D KRAS LETM1 LGALS9 LGALS9B LGALS9C LIMD2 LRP1B LTBP4 MAP2K1 MAP2K2 MAP3K1 MAP3K14 MAP4K2 MCL1 MCRIP1 MDM2 MDM4 MED12 MEF2B MEN1 MET METTL23 MFSD11 MIEN1 MKRN2 MLH1 MRE11 MRPS18C MSH2 MSH6 MTCL2 MTOR MUTYH MXRA7 MYCL NEXN NF1 NF2 NFE2L2 NFKBIA NKX2-1 NKX2-2 NKX2-4 NOTCH1 NOTCH2 NOTCH3 NPM1 NSD1 NSD2 NTRK1 NTRK2 NTRK3 OSMR PA2G4 PALB2 PARD6A PAX5 PBRM1 PDE9A PDGFRA PDGFRB PHF7 PHKG2 PIK3CA PIK3R1 PIK3R2 PIM1 PKD1 PLCG1 PMS1 PMS2 POLD1 POLE PPP1R27 PRAC2 PRDM16 PRKAG1 PRKAR1A PRKDC PRSS1 PRSS21 PRUNE1 PTCH1 PTEN PTPN11 PTPN9 PTPRN2 PXMP2 RAC1 RAD21 RAD23A RAD50 RAD51 RAF1 RASGEF1A RB1 REEP5 REEP6 RET RHEB RHOA RIBC1 RIT1 RNF43 ROS1 RUNX1 SDHB SETBP1 SETD2 SF3B1 SH2B2 SH2D2A SLC13A2 SMAD4 SMARCA4 SMARCB1 SMC1A SMC3 SMO SOCS1 SOCS5 SOX2 SOX8 SPDYE5 SPOP SPRTN SRC SRP19 SRSF2 STAG2 STAT3 STK11 STRADA SUFU SUZ12 SYN1 TAL1 TAPBP TCF3 TENT5C TERT TET2 TGFBR2 TIMM8A TMED1 TMEM108 TNFAIP3 TNFRSF14 TP53 TRAF3 TRB TSC1 TSC2 TSGA10 TSHR TSNARE1 TSPAN31 TUBA4B U2AF1 U2AF1L4 U2AF2 UBXN2B VHL WT1 XPO1 XRCC2 XRCC3 XRN1 ZBTB22 ZBTB32 ZFYVE21 ZNF217 ZNF276 ZNF496 ZNF598 ZPBP2 ZRSR2
Column: 41598_2025_96204_MOESM1_ESM.xlsx-LC1_P2_S1-ANN_GENE

Paper: PMC11978853 (part 1 of 10)
